Paper: PMC4504822
Gene lists read by software from the paper's tables and supplementary files (Rummagene). Names were converted to human gene symbols, whatever the organism studied; row order is not kept.

Column: v1.xml-Table_2-Gene
Genes (61): ACSM5, ACTB, AP2A2, ATP6V0A4, ATP6V1H, B3GLCT, BAG6, BAIAP2, C7, CACNA2D3, CD44, CDKL1, COL4A2, COL9A1, COLEC12, CREB5, DAPK1, DERL1, DGKG, DHRS3, DPYD, ENPP7, ERBB4, GABRG3, GALNTL6, GMDS, GRID2, GXYLT1, HK2, HPSE2, ITGA6, ITGA8, KCNK10, KCNMA1, MAPT, NCAM2, NCOR2, NFATC3, NRCAM, NUP153, ORC3, OXTR, PAH, PAK5, PIK3C2B, PLCB2, PRB3, PRKCE, PRKCH, PRKCQ, PRKN, PRODH, RAB5A, RORA, RORB, SLC8A1, SPTLC2, ST8SIA1, TNC, TXNDC5, WASF3
